Gene lists read by software from the paper's tables and supplementary files (Rummagene). Names were converted to human gene symbols, whatever the organism studied; row order is not kept.

Genes (7): AVPR2, CNR1, CXCR4, DCLK3, DRD2, OPRK1, PCLAF
Column: v1.xml-Table-Abbr

Paper: PMC3625703
